Source: Rummagene, which extracts columns of genes from supplementary tables. Genes are given as human symbols even where the study used another organism, and not in the table's order.

Genes (7): BRCA1, DDB2, FANCD2, MLH1, RET, SBDS, TP53
Column: cancers-14-05603.nxml--Gene_Variant

Paper: PMC9688598
